Paper: PMC13604056
Gene lists read by software from the paper's tables and supplementary files (Rummagene). Names were converted to human gene symbols, whatever the organism studied; row order is not kept.

Column: v1.xml-Table_1-ID
Genes (8): ATP5PF F10 F2 F3 F5 F7 F8 F9

Column: v1.xml-Table_2-ID
Genes (10): ATP5PF F10 F11 F12 F2 F3 F5 F7 F8 F9
